Source: Rummagene, which extracts columns of genes from supplementary tables. Genes are given as human symbols even where the study used another organism, and not in the table's order.

Genes (771): PSMA6 KLHDC2 INTS6 PRELID1 SMIM19 RPL36AL ATP5PD EIF3I RAF1 SLC71A1 AP2M1 ABI1 MIF ETF1 TXNDC5 PPIB MLKL DMXL2 UHMK1 CTSA RBM25 BLOC1S2 SLC39A8 NSA2 ILF3 NUP50 GLUL MT1M ATP5PO MCTS1 NUTF2 WAPL ZNF644 DBI ZFYVE16 RPL13 PTGER4 PSME2 ATOSA COMMD6 NDUFV2 LARP4 HERC4 MT1F TCF4 H2AZ2 HEBP1 TXN NCKAP1 MATR3 KCTD9 TMEM230 NDUFS1 YME1L1 CCT3 UGCG TIPRL APLP2 BUB3 SUMO2 UQCRC2 FAM114A2 SRP9 DTX3L STOML2 NPTN SMIM7 HSPE1 RBBP4 MRPL23 SNX5 NCOA6 PTPRC COX17 CSNK1A1 DDOST RPL23 CCNL1 PIK3CB ANKRD17 OAS2 ERGIC3 CRY1 ELF2 ZNFX1 NBN ST7 LPAR6 DDX39A GNL3 NARS2 RPL35A APC VPS29 BTF3L4 SELENOT NUP153 PFDN5 REEP5 NUDT21 SSB RNASE4 MYDGF RAB5IF ISG20 TMEM258 PRDX4 PDZD8 GPRASP1 MFHAS1 CNIH4 CAT MDH2 HSP90AA1 SLC44A1 PXK TFE3 ABHD17A IFITM1 PSMA4 FMC1 ZNF281 FAM3C KDM2A LAP3 GFM1 HACD3 SNX1 TRAPPC4 RSAD2 ATOX1 DDX50 TLE1 TNFAIP3 YTHDC1 SEC61G CNP ACTR2 ALAS1 PSMB9 SMDT1 GNS JTB PDLIM5 MAGOH SYPL1 CDK13 MCFD2 ATP6AP2 PAN2 KTN1 HNRNPC SOD2 MSANTD2 DDX17 KLF13 CD81 NUDCD2 RPL11 CIAO2B IFIT1 RNF114 TPST2 ADNP GBP2 TMEM14B RHOBTB3 EDF1 NPM1 DNAJA1 SRSF2 NRIP1 GLUD2 ARMCX5 SFPQ BBX SSBP1 CHMP4B MDH1 ANAPC4 STRBP SRSF1 PHB2 ARL4A ST13 TMX1 RRAGC RBBP7 CAPRIN2 CALR BLOC1S1 HDAC7 PSMC2 FNDC3B PSMB10 CDK8 HDAC2 MOV10 TUBA1B VPS25 TRIM25 EXT1 SREK1 PGK1 IPO5 CYCS EEF1B2 HNRNPM QRSL1 VEGFA EIF5 ZXDC CCNG2 SSR1 LYPLA1 EPRS1 PHIP ITFG1 RPL13A RYK MRPL37 HNRNPK GRK5 PSMB2 IFIH1 CPSF2 PPIG WAC MT1G CNOT2 PFDN4 SCYL2 SLC35A3 NUCLEOLIN CYBB CCDC66 PMS1 FBXO6 ESD NUFIP2 WASHC4 SERPING1 SPART MRPS17 NUCKS1 SOD1 POP5 SUCLG2 PAPOLA RSRP1 RPL7 STAT2 RAP2C EIF3M GLG1 TXNRD1 ELL2 SERINC1 ITGB1 SUN1 NFU1 CTSB INSIG1 IPO8 LUC7L3 COX7C SLC15A4 AHCY RABGGTB ACTR3 PLSCR1 CKS1B ORMDL1 F11R EHMT1 FUBP3 HSPD1 OGA NNT GRN ZC3H15 AKAP11 BACH1 ACVR1 ZNF217 PTK2 MTDH SEC63 EXOSC3 YWHAB NEK6 ZFR MAPK1 FCGR2C RPN2 FBXO21 PRICKLE4 PCNA SLC38A2 SDHB WASL CUL1 DUT ARHGAP12 UBE2D1 OSTC GBP1 ADAR UBE2L6 CCDC47 ATP6V0C PKN2 CEP350 CXCL10 CCT2 PPID SENP6 SLC40A1 IGFBP4 MX2 UQCRH RB1CC1 PTPN12 NONO COPS5 NELFCD FBL PSAP HINT1 HAPSTR1 CLPX TFDP2 RANBP9 TCP1 MTHFD2L MAP4K5 SRSF3 PURB SERINC3 SRSF9 TFEC MGAT2 GLUD1 ADAM10 SMPDL3A SPTBN1 SEC24B CNPY3 HSPA8 TMED7 FNBP4 RPS7 YWHAQ RNASET2 GLRX3 RNF111 LSM4 A2M SKIC8 ZDHHC20 DYNLT1 FIS1 SRSF5 ELP1 NAPA IVNS1ABP SH3GLB1 SLC6A6 KHDC4 PTEN TIMM17A ERLEC1 PEBP1 OGT PHACTR2 RPS5 TOB1 C12orf57 HERC6 RAB1A ALG13 MRPS23 WWP1 CKS2 EEF1D COP1 CXXC5 CNPY2 DESI2 TMED10 TMED2 ALDH1A1 NT5C3A SET EP300 BCLAF1 IPO7 CALD1 CEBPB ALDH6A1 TNFSF13B HNRNPU MRPS30 DHRS7 RLIM DSTN FXR1 PARP9 CALHM6 KCTD6 CSNK2A1 HLA-G MCEE DHX15 C6orf62 PCNP SLC35A5 HNRNPD CD36 PPP1CA NAP1L4 C1QC NMI MFSD11 MNDA HGD SLC35B1 TNRC6A IFIT3 SLC25A37 CD163 HSP90B1 AIDA AP2S1 IFITM3 PLAAT3 CCNC CLIC4 DDX3X RHEB CHMP5 P4HA1 NDUFS4 LCN2 KANSL1 CDC16 SP100 DDX21 UBE2F MAN2A1 DUSP12 SRSF4 CITED2 PRPF40A ZMYND8 OASL P4HB RAB8A ITCH PHLDA2 HHEX NUB1 SNX10 PLAC8 MGST1 NUDC FAM162A PUM2 SEC11C PTGR3 SRSF7 HLA-DRA RIGI RPS16 EEF2 HLA-DPA1 RBM39 RPL10A PSMA7 TTC32 TMED5 USF3 PUM1 GOLGA7 ORM1 PSMB4 CNN3 COPB1 PSME4 TCERG1 TENT5A MRPL42 BPNT2 HSD17B6 CHURC1 SLC25A27 TIMP2 RPS8 KANSL2 SF3B1 PPHLN1 SMAD1 PSMD4 SLC25A6 AFF4 RACK1 LEMD3 LUC7L2 SHC1 RNF19A SPIN3 BCL2L2 ARPC5 CALCOCO2 PSMD11 RPL22L1 STAU1 PLPP5 RPS9 TUFM METAP2 GPI RNF139 MRPL40 SMAD5 RAD21 IFITM2 NEMF RPLP2 ERO1A NCOA7 TAP1 MYCBP2 COX6C DYNLL1 RPF1 SKP1 ANP32B KPNA2 IRF2BP2 USP10 ABCC10 DST SCARB2 TMED4 RSBN1 CLU ABLIM1 METTL3 RPL14 ANAPC7 ZNF7 TNFSF10 APPBP2 ING2 PSMC6 AGFG1 KIF1B HNRNPA2B1 DDX1 TBCE H4C8 STRN3 CREBZF CTSC PNPT1 FKBP1A SKIC3 HSPA5 CAND1 PMPCB CASP1 PI4K2B RPL34 TM9SF2 LSM3 DCAF10 ACSL1 FMO5 DERL1 C1QB RNPC3 TPM1 PRDX1 AKAP1 NIPBL CNOT7 PSMD1 FNDC3A HP1BP3 PELI1 RPL35 PRP4K MTSS1 UBFD1 TGFBR1 LSM5 PIKFYVE PRPF39 ISG15 BLNK N4BP1 THYN1 PPA1 KDM4B CSNK1G3 CACYBP CDK4 TNS3 IFI27 PARP2 SCAF11 SCML1 NAGK TRMT112 RPS6KC1 HNRNPA0 UBL5 SUMO1 TOP1 ZNF770 EIF4EBP2 MRPS16 ID2 SEC24D HLA-DRB1 DOCK7 RSL24D1 SNU13 EIF3K ABCA1 HSPH1 SEC23B TNRC6B TGFBR2 ZMIZ1 RSRC2 ARSB ARHGAP21 ATP5MC3 ZCCHC2 PNN PPP2R5E MPLKIP BTG1 HIKESHI KLF6 SAAL1 VPS54 SSR3 APP EIF3D SORL1 GLRX SETDB2 TIMP1 RAB10 STAT1 HMGB1 DENND4A RTN4 RPL37A DTWD1 LBP CAPRIN1 DHX36 ALDOA RNF213 HIGD2A TMEM50B HNRNPDL CLPP TOP2B CCNT2 USP14 EEF1E1 LAMP1 DRAM2 RICTOR SNRPE NENF TMEM245 DAD1 CTBP1 ZC3H7A FKBP3 ZNF638 TM9SF3 CIAO2A PCBP2 YIPF5 PSMD6 TRAM1 SLC39A9 NAA15 CEP170 IFI44 ELMO2 CYP51A1 NACA RNF11 NFKBIA COPS8 CHD9 PDIA6 ECPAS PARP14 POLR3E PLAAT2 MKKS AUTS2 EBPL PSMA1 RAB11A MSI2 KLF9 ZRANB2 ATL2 UQCRFS1 FTL PELO HSP90AB1 TUT4 XRN2 ADSL CST3 H2BC5 IFIT2 YBX1 NDUFAB1 IFT25 TRIM14 TMBIM6 FCHO2 TUBA1C NOL11 MOCOS EXOSC8 H2AC6 TRA2B SNX3 DHX30 OTUB1 SRP72 JMJD1C ANAPC5 FEM1B SMC3 CAMK2D BST2 PYGL SRP14 MACROH2A1 FMNL2 ATP6V1A C1QBP PSMA2 PSMB3 GDI2 MEPCE EIF4G3 CHD2 MARCKS RAB4A ATP6V1F DUSP6 TIAL1 CD164 TOMM20 BPTF TPR
Column: 1743-422X-6-20-S6.xls-virm_liver_re-Unnamed_2
Caption: in blood for the virulently-infected monkeys (Figure 1; Additional Files 2, 3, 4, 5, **6**)  Additional File 6Lists genes from the Venn diagram of Figure 1in the form of 963 probe sets. "Vir" means they were expressed in the viremic stage (day 4–7) in blood and liver  Click here for file

Paper: PMC2657139 (part 3 of 3)
